Paper: PMC8832150
Source: Rummagene, which extracts columns of genes from supplementary tables. Genes are given as human symbols even where the study used another organism, and not in the table's order.

Column: fphar-13-814814.nxml--Gene_name
Caption: less than 0.05. A total of 16 significant pathways were predicted by pathways analysis (**Table 2**)  Sixteen significant pathways with associated proteins were predicted by IPA from 29 differentially expressed proteins using iTRAQ and SWATH analysis. Criteria for significant pathways were as -lg (p-value) ≥ 1.3 (p-value <0.05), Fischer’s exact testRPL13, RPS19, RPS7POLR2C, SNAP25, SNCASNAP25, SNCA, SNCGGSTZ1SERBP1, SNCARPS19, RPS7SNCACDS2PIP4K2BPKMPOLR2C
Genes (27): NECAP1 XPNPEP1 RAB10 BSG TOMM22 SERBP1 RPS19 AP3M2 POLR2C KRT3 SNAP25 RPS7 HNRNPD MACROH2A1 RPL13 SNCA PIP4K2B SNCG SEL1L ABHD11 CDS2 NUCKS1 MYEF2 GSTZ1 GTF2I PKM SEC14L2

Column: fphar-13-814814.nxml--Associated_gene_s_identified
Genes (6): SNCA PIP4K2B GSTZ1 POLR2C CDS2 PKM
